Paper: PMC5517520 (part 19 of 64)
Source: Rummagene, which extracts columns of genes from supplementary tables. Genes are given as human symbols even where the study used another organism, and not in the table's order.

Column: 41598_2017_5960_MOESM5_ESM.xlsx-Supplementary_Table_5-Unnamed_123
Caption: (PKSP) search to identify novel putative substrates of these kinases. The resulting search produced 1234**5**  Supplementary Table 5
Genes (1415): KIFC3, GPSM3, NPAS3, DDX10, NCKAP5L, CCDC97, GGN, CCDC166, ANKRD31, RASSF7, BEAN1, FAM53A, BOD1L1, CAMTA2, EFNB3, PDLIM2, RAPSN, GTF3C2, KRT35, SSUH2, FBXO41, SGSM2, LIME1, GSTP1, DCAF13, COMT, TRPC1, CLMP, OSBPL11, HAUS5, CSNK2A1, KMT2B, APC2, SRSF4, ZNF609, HIF3A, PWWP2A, ARAP3, LAMB3, HSPA12B, RB1CC1, PHF24, MAGEL2, MLLT3, VPS9D1, CIPC, TPR, CEBPA, MTMR14, SLAIN1, COL4A4, PPP1R12A, TAGAP, TMUB2, KAT5, EPB41L1, PRR7, PDZRN3, WWC1, SMARCE1, KLF4, BCL2L13, MATCAP1, CLEC14A, SPAG9, LSG1, ARFGEF2, AIPL1, ARID1A, GGA3, NSD1, KDM4D, PPP2R3A, NXF1, GIMAP6, KCTD15, PHACTR2, ZBTB22, TWIST2, PCNT, PRKAG2, REV3L, SLC47A1, TNFRSF10B, COL5A2, EFS, ACO2, COLQ, PPFIA3, PELP1, ASAP3, NIPAL4, ADGRB3, SPHK2, NOL6, SRGAP3, LPP, NRG2, CORO7-PAM16, ARHGAP6, PSD4, EMP3, NFATC4, TBC1D3, ZNF830, NFATC2IP, PBX2, SOX3, EEF2K, DRC8, FAM114A1, ATAD2, CENPA, DUSP26, ZNF532, KLF10, GFPT2, NUTM2F, C7orf57, MLLT6, AKAP12, SKOR2, CERS2, TBC1D3E, SIX5, TMEM201, MUC5AC, EHD2, ZNF687, NACA, METTL27, PXN, KLF16, MXRA7, SLC49A3, CRAMP1, LCAT, ARHGAP26, SYT8, NCAM1, ERICH6, ADD1, ZBTB40, GRIK5, NIBAN2, MINDY2, MACF1, TP53BP1, GPA33, BAZ2A, SYNGAP1, ZNF580, TRIM24, KIAA0586, ZC3H18, RGL2, GUSB, ARID2, ZFHX3, NKX2-2, GSC2, MLLT1, SIPA1, KANSL3, PARP1, JPH3, SETD1A, PARM1, PCDHA12, AK4, ARHGAP44, SLA2, MAP4K2, ZNF395, TAF4B, ELK3, CCDC88A, ECT2, KIR2DL3, GJB3, PRRT3, CACNA1F, BCAS3, PCSK4, PEAK1, BRD2, URB1, CLCN7, HNF1A, PERM1, TASOR2, TBC1D4, SAMD1, NCKAP5, LRTM3, NKX1-2, IFRD2, DTX4, SNX21, EP400, PPFIA4, TRAPPC12, TTLL9, RFLNB, PROSER1, ZHX2, TEX35, PNN, AJUBA, USP6NL, NCOA5, LRFN3, RNF169, MBD5, PPP1R13B, FAM194C, RP1L1, USP31, TCF20, RNF31, ARID4B, SIX6, BICRA, GPBP1L1, TRIO, KRT9, TNFRSF10C, SPNS2, AKNA, ZC3HC1, OTOP1, IPO5, ADGRA1, PRR14, DOK1, ZKSCAN2, NDRG1, IER5, F8, PRSS50, BSX, DNAJC30, FOXL2NB, GPR143, RGPD3, NHSL1, GOLGA3, LDB3, LIG1, TAF3, ISM2, GPR119, CSF2, IGFBP6, VSIG10L, C8orf82, PAK4, CELA3B, GIGYF1, SCHIP1, ADGB, INSYN1, ADPRHL1, PAX8, CEMP1, MCL1, ENAH, DAB1, RUSC1, FHIP1B, MLXIPL, SELENOO, NPAP1, ARHGEF12, NENF, PFKFB3, PPIG, SP8, MAP3K9, NFATC1, IER5L, GLI4, USP49, SKIC2, RIPOR1, COL2A1, XKR7, TMC6, PRR4, SAFB2, ZMYM1, PPP4R3A, SHPRH, SNIP1, INSM2, GPATCH8, BCKDHA, PIK3R4, SNPH, SIGLEC1, FBLN1, RANBP10, ADAMTS5, SMTN, INPP5F, DHX33, KIAA1217, SRRM3, DOCK6, SYNJ1, ARPC4-TTLL3, COL16A1, TELO2, EDA, CADPS2, PRKAB1, MAP3K11, KLHL13, FHOD1, RABL6, NEK4, MED13L, IQCN, MLLT10, RHOBTB2, C2CD4B, FBRS, CARNS1, ABCD4, GAS2, KIF26B, PPP1R3D, TBC1D3K, MYO16, RNPS1, MMP11, NT5C1B-RDH14, ZNF446, ZIC5, FAM47A, RAI1, POLR2A, DHX30, LSR, MED1, OR7E24, TRIOBP, C1orf50, ATOSB, TPBGL, MYRF, BAP1, CREB5, MEF2B, BUD13, RAB11FIP5, C6orf132, ZNF292, CLASRP, TCF4, TCERG1, HTT, SSH3, PARD6A, GNL1, SPHKAP, POLI, CHTF18, EXD3, ZNF142, QRICH2, CABP4, RASIP1, OLIG2, PNPT1, MUC3A, G3BP2, PPP1R37, EGLN2, SOCS6, RPS6KB1, MAP2, TCTN2, MUC6, NRIP1, CEP57, NKX3-2, REPS2, DOT1L, FOSL2, SPEG, MCF2L, SORBS2, CCNT2, MAPK8IP3, MZT2B, ZFHX4, SNX30, ZNF212, NKX6-1, SH3BP1, ICE1, RGPD8, CAVIN3, RPS3, SRRM4, C16orf95, CCM2L, AMOT, ZSWIM8, RPN1, ICE2, NUP210L, SENP7, NUSAP1, OTUD5, ZFHX2, OGDH, ZEB1, WNT6, ARID1B, ERLIN1, RNF39, KAT14, TRERF1, GADD45B, PCGF2, ANTKMT, ARHGEF1, TNKS, ZNF444, WWC2, SIPA1L3, RBM22, MPHOSPH9, GLUD2, TBC1D3C, ACIN1, TTC9B, MARCKS, MLIP, RGMB, UBE2F, SLC6A12, CCDC85A, COP1, SLC5A2, PEX6, RFX4, PKP4, RGPD5, RTEL1, ADCY4, CBLB, AAK1, ANGPTL5, EML3, ADGRB2, TG, ASXL2, METTL22, MAPRE2, ASTL, SLC36A1, RAP2B, SLC4A1AP, CABYR, FANCG, CLPTM1, MFSD6, COL11A1, ZNF219, AGBL5, SEMA3G, PRDM2, BRCA2, ZNF362, PHF20L1, RXYLT1, COL19A1, TENT4B, KLF12, ANKS6, NHSL2, VIM, MUC2, TMEM259, SIGLEC15, MOS, COL20A1, MUC5B, CACNA1H, DVL2, SPESP1, C1orf116, SLC51A, SIRPB2, ENTREP1, PLXNB1, EGR1, PLCL2, RFLNA, MPZL2, DBP, NEU4, CELSR1, THRAP3, MIXL1, CABLES2, ARHGEF26, EIF4G3, SBK3, CITED2, NCOR2, FGF13, ENTREP2, CSNK2A3, HIVEP3, RBM33, DNAH8, PRR5, COL4A6, NFIX, ZNF703, TTC39A, IFFO1, PKMYT1, ARID3A, PHETA2, PDLIM4, IMPG2, FDXR, RSRC2, TMEM245, ZBED4, CHAF1A, PPP1R26, SCIMP, PPP1R12B, FCAMR, RGPD2, EXO1, TRABD2B, MMP17, TMC2, HS3ST4, SSX2IP, TATDN2, LUZP1, PALB2, SLC10A4, TOX, INO80B, RUSC2, SEL1L3, PRDM15, TBX15, PTCHD3, CDK9, SYCP1, MAP1A, TNRC6C, AUTS2, FAM227B, ARAP2, NUTM2G, DHX29, ATXN7L2, COL27A1, TAMALIN, OSBPL5, TPST2, NBEAL2, TECPR2, RTN4R, PDZD7, SASH1, ZNF746, NOTCH3, UTY, MYPN, PABIR2, NISCH, ATXN2L, SALL3, CCDC117, POGZ, CWC27, MAST2, UBL7, C1QTNF12, SMPD3, BRPF3, INCENP, ADGRF3, RNF217, CHD3, RAD18, HES3, BCL7B, FAM110C, TCP11L2, COL9A2, CREM, PPP1R10, NUP133, TNIP1, OTOA, E4F1, TICRR, CLEC16A, DCLK1, MPRIP, ANO8, MICAL3, CHAMP1, IDUA, SEC16B, NYAP2, ZNF365, DUSP10, MAP3K21, CPSF7, MGME1, CACNA1A, SPOUT1, PKN1, FAM220A, LMF1, KMT2E, CLSTN1, MAP4, MAPKBP1, SCAF1, HOXB3, KANK3, FAM110D, CHPF2, TDRD1, SCARA3, PIANP, FOXD2, SFSWAP, DEPTOR, PALLD, TNS1, KDM6A, ATXN7, ADRB1, DISP2, CACNA1I, TBC1D3H, IRAK1, DNLZ, EPHB4, SMG9, TEPSIN, BRAP, RIPOR2, NR4A2, CAPN5, CEP126, ZMIZ2, RPH3A, SCYL1, KCNU1, FGFBP2, SLC30A3, RNF223, SLC15A1, SYTL2, DIDO1, LIMD1, MUC3B, RANBP2, COBL, MED13, HMCN2, AKTIP, PRR3, C15orf40, MAPT, ARHGEF17, ZNF692, CIC, DDX31, PXK, SCRIB, EPS8L3, FARP1, TOM1L2, MBOAT7, PIP5KL1, CLMN, CEP164, KCNH1, PHLDB2, TAS2R60, HIF1A, SREBF1, PRR36, NTN3, DSG1, TAF9, TOX2, DUSP7, PTCRA, TTLL3, GABRQ, C1RL, HP1BP3, LRP10, MEFV, DZIP1L, ISL2, EBF2, LMTK3, CCPG1, NEIL2, BSN, CHIC1, KNDC1, YJU2, MUC16, AGAP1, AHCTF1, PTGER4, DUSP8, TOX3, BAZ2B, EPB41L3, CEP20, MUC4, RETREG3, LIMCH1, ACLY, TBC1D3G, CNTNAP1, CDH7, PCYT1B, HIVEP2, VRTN, TMEM80, TANC1, RTN1, ZC3H3, SZT2, CCDC157, STOML1, OXR1, FXN, CCDC102A, FAT4, CD5, COL18A1, ALMS1, MCTP1, MAP3K12, BRSK1, DEAF1, INTS11, PINX1, TACC2, AGAP3, CBARP, NKAPL, FBF1, FN1, SPEN, TCEA3, CEACAM4, KIAA1671, ASIC3, FAM47B, NEFH, FMN2, OLIG3, CORO7, NEDD4, RIN1, LPIN1, CCDC30, TFEB, KANK2, IRX4, RANBP3, CNKSR2, SYN3, RNF111, MTSS1, ELK4, SFPQ, RASGRF1, CIRBP, COL4A5, CROCC, CBLL2, RGPD4, COL4A3, OTUD1, BIVM-ERCC5, PRR19, DENND2A, TBX5, PIAS3, TMEM74, CHD8, MAP1B, PRP4K, CDX1, WWC3, COL4A1, PCDHA10, SASH3, CEP68, ZNF79, ZNF469, SEMA4G, COL12A1, IRAG1, TBC1D3I, IL20RB, FBXO42, AFAP1L2, SUDS3, NUBP2, RAP2A, AP4M1, GLIS3, NGLY1, MUC12, CDSN, ELF3, AGRN, PKD1, TFE3, USP36, ATP8A1, SRRM2, ZMAT3, FAM47C, DLAT, RBL1, BTBD6, KMT5A, RNF213, DOK3, RSAD1, CHCHD10, ALKBH2, DISC1, SEC24B, CAMSAP3, SHKBP1, GREB1L, YY1AP1, MAZ, SYT11, DGKK, ARRDC1, VAX2, NR2F6, KCNH2, SSRP1, LAMTOR4, SEZ6L, SCNN1D, GATAD2B, NECTIN2, LILRB3, SLC2A4RG, EMILIN2, SPICE1, ZBTB2, GRIN1, PCDHB9, REXO1, LYST, MYRFL, SETD2, U2SURP, SNX15, MGA, OGFR, ELL, ZBTB32, LCT, UBR5, HSF4, SLC47A2, TBC1D3F, PITPNM1, FZR1, AXDND1, MAGED4, CLASP1, RBBP6, SNAP91, ELFN1, DNAJC11, DMAC2L, MAMSTR, IRX5, XRCC1, EPOR, MTBP, TBC1D10B, SPTY2D1, TPRN, ANTXR1, WIZ, TACC3, HOMEZ, GBF1, SPACA3, TET3, PECAM1, KMT2A, DIP2C, COL3A1, PFKL, IRF2BPL, SLC12A5, NPDC1, CCP110, VSTM2A, AAAS, S1PR3, ARMC5, KCNC3, TSC2, DCP2, TAF8, SDSL, UBQLN4, NOL4L, HOXA2, CENPF, XKR6, OTOG, ANKRD13B, MTSS2, CDC42BPG, NCDN, CDC42BPA, WTIP, FAM177A1, NUP58, NFATC3, GIPC2, FSD1L, MYBBP1A, PHF8, COPG2, EPC2, KCNA3, CPEB4, PGBD5, BNC1, TTBK2, SIRPG, PRRC2C, FRS2, TRABD2A, NLN, BRSK2, TSC1, TONSL, ANTXRL, BRD8, JAG2, TMEM200C, KMT5C, NCCRP1, TNRC6A, TOB1, GRAMD1B, KLF6, SHROOM1, TEAD4, DBF4, DNAJC4, SRSF2, SRRM1, SETD1B, RAB11FIP1, SYMPK, IER3, TNKS2, VWC2, IRS1, PLAAT1, FAM221A, ADRM1, LRRC75B, SRCIN1, ZCCHC2, KRT84, PM20D2, ZNF652, ATG4D, MARCO, SOX4, RSPH4A, FBH1, TNK2, GCKR, CBX2, NFRKB, SLC4A2, RGL3, ZRANB1, GRID2IP, GAREM1, USP24, CCHCR1, ACD, PNPLA3, ADARB1, RRAS, PRDM10, PODXL, DZANK1, TNRC18, TBC1D3B, ASPSCR1, PLEKHM2, HCN4, SLC24A1, ERN1, CCDC34, AKIRIN2, DHCR7, ADRA1D, MED25, RPRD2, RAP2C, MBTPS1, PDXDC1, LPIN3, RAB11FIP3, NR4A1, SH2D3C, CARMIL1, MCM3AP, CDK2AP2, TMEM131, HEYL, CLIP3, INO80E, ANGPTL6, CRACD, MSH6, CSMD1, MCPH1, PDZD2, AHDC1, LRRFIP1, ARNT2, SEC31A, MUC17, SHANK1, MYO18A, PCF11, SIGLEC8, TRIP12, GRIK4, SPAG4, SLC7A4, ADSS1, CDT1, ERCC5, CCDC13, TEX2, RARA, ASTN2, SLC4A11, NFATC2, NRG3, LMOD2, NIPA1, COL1A1, ZNF577, CHD9, RRP1B, RGPD1, DYNC1LI1, RAE1, CTTNBP2, ANKS1B, NACAD, EPOP, DCAF5, ARHGAP33, MEX3D, RITA1, GALNT15, MAP1S, RIF1, SMO, TRHDE, PACS2, KIF23, KLRG2, ZBTB4, PLCB3, SMAD9, FOLR3, EVL, SI, RBPJ, KLHL3, JPH4, NKTR, ARHGAP20, LAG3, TRIL, CD93, ZNF592, CALCOCO1, PHRF1, ACSBG1, CNNM2, ANKRD17, CCDC154, LTBP4, TLK1, ZPR1, GARIN5B, ADIG, ACAT1, MYCBP2, GRM5, IL4I1, FRMD1, MAP3K10, NUP153, KANK4, HOXA11, LNX2, PTPRM, FIBCD1, TAS1R1, MAP7D1, TPM4, CYP27B1, CACNA1G, FSIP2, PLEKHA6, KMT2C, GRB7, SLC8B1, RFNG, FAM169A, RLIM, MICALL2, MYCL, HYAL4, CDAN1, MCM4, ZFP36, TBC1D3D, PPM1J, MAGEE1, GPR162, SOX11, RNF225, HJURP, LRP2, PLPP6, SLC22A4, KCND3, LILRB5, POU4F2, FRMPD1, SNX2, TNS2, YBX2, CDH23, TYRO3, MATK, KAT2A, MAMDC4, MEIS3, LENG8, CCSER1, NOTCH1, IL5RA, RFX1, SHANK3, MAP3K4, ORAI1, WNT2B, DENND2B, HADHA, IGDCC4, EHMT2, SPTAN1, TCF12, HEXD, PTPN18, HS6ST2, PCDHB10, SYNE1, ENTPD6, GRIP2, TBX18, SREK1, ZNF513, PCDHGC3, ZFPM1, DOCK7, ADGRA2, DCLK2, DSG4, MAGIX, FARP2, RPL10, SEC31B, XRN2, KMT2D, MICALL1, CADPS, UNK, ARID3B, ETV1, SGSH, MYO18B, DAZAP1, DMWD, MAST4, FBRSL1, COL7A1, DLG5, ZNF462, NTPCR, ANK1, RALGPS1, RGS12, SSC5D, PRMT2IP, MYO15A, TCF3, SETD5, PER1, CEP290, DOP1B, PRB4, MCRIP1, HES2, MRPL21, RENBP, APOBR, TEF, HEATR6, PLEKHA5, PHLDB1, NHSL3, RARB, SRCAP, NCOR1, CD74, CASKIN1, LILRA6, INPP5D, TAB3, TWF1, LTBP1, LILRA2, GAS2L1, DST, CAMSAP1, PLA2G4E, SGIP1, GYS2, SP7, BIN2, GATA2, ABTB3, KCNB1, NPNT, PRAG1, ALPK2, TTN, WDFY3, SHC4, ARMH3, ART1, RCSD1, TBC1D10A, HOXA3, TMEM209, CIT, APC, HIPK4, AGGF1, ANKS1A, POLL, AGAP2, SNCAIP, TBKBP1, JPH2, MUC19, OBSCN, CRCT1, ZBTB45, RREB1, MYMK, CLCN2, WASF2, INPP5J, EMSY, MELK, PARP12, SSTR1, PTPRG, NT5C1B, CUX1, SMG1, CPNE6, HECTD4, CNGB1, HDAC11, SFXN3, SRSF6, SUCO, KLHL1, RRN3, CLK3, SLC35G4, WNK4, MITF, MTCL3, LRRK1, ENPEP, PIK3C2B, P3H3, FCRL5, ASXL1, SLC22A31, R3HDM2, SHANK2, FAM149A, NECAP1, SH3TC1, EIF4G1, IMP3, MAGED4B, CDC42EP1, BAG6, ATG2B, GARIN3, HYCC1, DAAM2, NAV2, SORBS1, TSPOAP1, TBC1D3L, CEBPB, FAM13C, CNOT6, SYNPO2L, C2CD4A, SLC12A4, ADAM22, CEBPD, BPTF, CD37, SPATA20, PTPMT1, E2F8, PDE4DIP, BCLAF1, SPCS1, ARHGAP27, MTCL1, HOXB2, PLEKHG6, AFF1, AMDHD2, ARAF, GLI2, HTR7, UBR2, TBC1D1, VWCE, GPR179, SELPLG, FAM193B, COL11A2, UMODL1, MMP23B, CEP131, SMAP2, BORCS6, CCDC92, SDC3, AKAP8, WWP1, SCARF2, ZNF408, HOXB4, CNOT6L, CLK4, TBC1D16, NOTCH4, GPRIN1, KLHDC7B, DACT1, ZNF335, PCLO, CEP41, ERICH3, KRABD3, CRH

Column: 41598_2017_5960_MOESM5_ESM.xlsx-Supplementary_Table_5-Unnamed_124
Caption: (PKSP) search to identify novel putative substrates of these kinases. The resulting search produced 1234**5**  Supplementary Table 5
Genes (463): MINAR1, PLEKHA4, CD8A, LIMD1, NOL4L, RPRD2, GFI1, CEP295, NACAD, GYS1, CGAS, ADAMTS13, YY1AP1, TMEM74, RNF175, USP24, POU4F2, CLIP2, RELB, OTOG, MKX, CACNG8, STON2, SRSF4, SPECC1L, CHAF1A, MAP4K2, C1orf116, MYCN, PLEKHG6, EML3, EVL, PTPN6, AGBL5, GJB3, GJA1, TRPV6, KMT2D, PCLO, ZSWIM8, ASCL4, SMTN, UNG, SUMO1, MRPL37, NCCRP1, PDXDC1, FSAF1, MTERF4, TNFRSF10C, MEGF9, OGDH, TANC2, AKAP13, MAP3K21, WIZ, EGR1, MVB12A, MED1, SORBS1, KIAA1217, OSBPL3, CBLB, LTBP4, NHS, MAST2, PRDM2, CACNG2, TBC1D4, LRP2, CCDC9, NHSL2, TSC1, ADM5, NT5C1B, TEAD2, C4orf46, SYMPK, ARHGAP27, CNNM3, JPH4, TRIM28, SETD5, STAC2, STXBP5, SLC12A4, PBX2, EIF4ENIF1, EXD3, CCNL2, TLE2, KLF6, AVPR2, AGAP3, PTPRM, KLKB1, SEC31A, NFKB1, PPP1R15A, TCERG1, MUC12, TNRC6A, RASA4, BEND4, SLC4A7, MIB2, UPK2, MUC17, DNAH7, IL4I1, C6orf132, CPEB4, PER1, POLD3, PRR36, STRADB, OSBPL10, ZIC2, LENG8, TIGIT, CNGB1, ACD, KRT8, ARNT2, TBX15, NAV2, ZRANB2, TPRN, EIF4G1, DENND2A, CEP126, NHSL3, SRRM2, UCHL3, IRAK1, KIFC3, SRRM1, TANC1, BLNK, LRRFIP1, SPATA31D3, PPP4R4, MYO18B, CIZ1, SNAI1, NUP43, DNAAF3, SSX2IP, POU2F1, ADGRF3, NEK4, CCDC166, RLIM, DGKK, PPP1R37, DRC8, BRD8, MUC16, VASN, INPP5J, INTS12, CNOT12, PLEKHD1, ZIC1, ZC3H3, ASAP3, CIAO3, TEP1, PPRC1, DSP, PHF8, ZNF446, OTX1, NIBAN2, PPM1H, SEC16A, IVL, PDZD2, TPR, MOSPD3, KLF4, GORASP2, MYC, MUC5B, MAP1A, SLC16A11, MADCAM1, WASL, TMEM201, SSTR1, ITPRID2, DISC1, GTF2F1, FAAP20, CCDC87, KDM2B, ACR, MYO18A, CALCOCO1, SCHIP1, SRCAP, TRIM33, CLSTN1, ABLIM1, VAX2, MAP3K9, KMT2B, MATK, SH3GLB2, HCN4, BSN, NACA, CACNA1G, NFATC3, CHD7, ALKAL1, PRR19, ZFHX3, BCL6, HEXD, CD68, GYS2, HIVEP3, TRPC1, SWAP70, TNS1, NEUROD4, FSBP, PLEC, DOCK6, MCF2L2, MAST3, IQSEC3, TLE4, ARHGAP23, NRG2, KLHL1, PAK4, COX11, SRSF8, VBP1, CACNG4, ARHGEF17, FAM161B, INAVA, SDC3, TRA2B, ZNF503, EYS, TNRC18, GABBR2, SIPA1L3, UBR5, SPHK2, CABYR, DISP2, NCAM1, MAP7D1, DST, ROBO4, ITGAL, NKX2-4, CLASRP, TNNI3K, CEBPB, SLFN12L, FAM117B, KCNH4, ZNF335, C20orf204, TMEM245, AUTS2, KLF16, REXO1, PNPLA2, NFATC2, ATXN2, DOK3, CHD9, ZXDC, MAP4, NUP153, VWA5B2, TRABD2A, MAP2, DDX43, EPS8, PUF60, PCYT1B, SOX3, HECTD4, CACNA1A, RIT2, TBC1D25, SRRM4, KCTD3, AMER3, CIC, ZNF775, MYB, SETD1B, MYO16, ANKS1B, AAAS, RRP1B, FBXW9, RIF1, NABP2, PARP1, AKAP9, ERICH6, PPP2R5D, MRM3, TTLL9, MGA, POGZ, UBQLN4, PITPNM1, DENND1C, PHC1, ANO8, BRD4, RUSC2, E2F1, PTPN12, LRRK1, FAM227B, FAM13C, EXO1, ADAMTS17, PODXL, PXK, LRP8, PHLDB1, CHRNA4, SSRP1, RUSF1, HS6ST2, SCNN1D, FJX1, FMN2, CELSR1, CLMN, TRAPPC12, TRA2A, CTR9, KLHL14, SRCIN1, ZBTB4, BICC1, FHIP1A, HTR7, RASGEF1C, OTOP2, DCP2, TTC9B, NCKAP5L, AHCTF1, ABCA2, ARID4B, PNISR, ERN1, CMYA5, GRM5, ADGRL1, U2SURP, MYO15A, SHC1, ARHGEF11, REPS2, USP21, CPT2, STK11IP, MED13, MAGIX, MED13L, SLC35A2, GATA2, GMIP, ARHGAP44, DHX33, SPATA31D1, CCSER1, PRR14, DUSP7, ZC3H18, WBP1L, MTSS1, MACF1, SLC4A11, ELK1, TYRO3, NCOR2, HAP1, LILRA2, CRACD, DCHS1, LPIN1, DOCK7, KMT2E, NES, TSPOAP1, SCRIB, LHX9, NODAL, MIER1, ESPNL, GCM2, CHERP, VIM, NR4A3, MS4A15, TP53BP1, MTSS2, RTL9, TSHZ2, DHX16, BICRA, ZFC3H1, ANKS6, SSC5D, PLEKHG3, ZEB1, FPGT-TNNI3K, DYSF, AAMP, NFATC4, POU2F3, DUS3L, MYBBP1A, KANK2, SCAF1, RNPS1, TRARG1, PGBD5, PLEKHG5, GPHN, CHTF18, CHIC1, C16orf95, DLG5, RASA4B, ELK4, TEF, RNF166, BCL2L11, VAV2, SPATA31D4, ZDHHC9, DACH2, NKX3-2, SOX18, PALLD, TOP2A, MAPK8IP2, AGAP1, FCRLA, TACC2, ARHGEF40, BAHCC1, CAMTA2, ZNF704, NUP214

Column: 41598_2017_5960_MOESM5_ESM.xlsx-Supplementary_Table_5-Unnamed_126
Caption: (PKSP) search to identify novel putative substrates of these kinases. The resulting search produced 1234**5**  Supplementary Table 5
Genes (32): HSD17B12, AVPR2, TPRN, CLEC11A, NKX6-1, ANKRD17, FBRS, VBP1, SORBS1, GTF2F1, RARG, PRDM2, HEYL, CEBPB, TOB1, C16orf95, OAS2, LENG8, SCAF1, CNOT12, CBFA2T3, BICC1, ITPRID2, SETD1B, NODAL, MYPOP, PAK4, ZC3H18, SHANK2, PALLD, SLC2A4RG, TMEM245

Column: 41598_2017_5960_MOESM5_ESM.xlsx-Supplementary_Table_5-Unnamed_127
Caption: (PKSP) search to identify novel putative substrates of these kinases. The resulting search produced 1234**5**  Supplementary Table 5
Genes (62): TCP11, SEC24B, ROBO4, COPS5, CENPE, GSDME, KCNA6, HAGH, MCM3AP, EIF4G1, FAM117B, ARGFX, CHST6, POLN, ULK1, PDZD7, MAGEC1, ARHGEF7, L2HGDH, MLLT10, TTLL8, SOWAHA, SOX6, TBC1D14, ABCA4, GLRA1, PCLO, GLRA2, SPRY2, HECTD4, CHST5, ELF4, GUCY2D, CFAP97, PDE2A, GLRA3, IGFBP7, SLF2, FHDC1, KLK2, FAM174C, PACS1, GPBP1, FAM194C, POU2F2, HECTD1, CFAP61, SORCS2, ADNP2, TRIM37, RNPEPL1, SLC1A3, FRMPD4, GBA2, POU2F1, RHD, SH3PXD2A, ADRM1, ITPKB, FNIP2, SUPT16H, SLC1A7

Column: 41598_2017_5960_MOESM5_ESM.xlsx-Supplementary_Table_5-Unnamed_128
Caption: (PKSP) search to identify novel putative substrates of these kinases. The resulting search produced 1234**5**  Supplementary Table 5
Genes (72): UPF3A, CTDSPL, CDH9, NFATC2, ELMO1, MAF1, ANKFY1, CMYA5, ZSCAN30, DUOX2, LCK, NOA1, CYP3A5, FASTKD1, NOSIP, LYN, TTN, STAT5B, PDE5A, YOD1, SALL4, ILDR2, SCIN, SLITRK5, HSPG2, NOTUM, POLE, TXNDC11, STAT5A, GTF3C5, PALMD, CTDSP1, UGT2A3, ABL2, SF3B1, RSPH4A, HCK, YES1, MRPL49, FRMPD2, CCNB1, ACO1, KLK2, PLXNA3, DAB1, ESRP1, ERF, BAG4, CTDSP2, LIG1, CCNA1, JCAD, ARMC3, ERAP2, ABL1, FYN, KIFBP, IFT80, FSHB, BTK, SH3PXD2B, BRD8, HEMGN, DNASE1, MACC1, TUFM, R3HDM4, CAMSAP3, ATF6, SRC, LTBP4, BIRC6

Column: 41598_2017_5960_MOESM5_ESM.xlsx-Supplementary_Table_5-Unnamed_129
Caption: (PKSP) search to identify novel putative substrates of these kinases. The resulting search produced 1234**5**  Supplementary Table 5
Genes (17): BRD4, EYS, PRKD3, PKHD1, GADL1, ERBB2, SANBR, CAMKK1, GPR162, PPARGC1B, NCOA2, THSD1, SLC10A4, ICE2, CEP126, AP1AR, FUOM

Column: 41598_2017_5960_MOESM5_ESM.xlsx-Supplementary_Table_5-Unnamed_132
Caption: (PKSP) search to identify novel putative substrates of these kinases. The resulting search produced 1234**5**  Supplementary Table 5
Genes (1401): RNPS1, PDCD11, ZC3H4, CPLANE1, CDC42BPA, PEAR1, FGFBP2, TBXA2R, WNK4, MUC1, KLHL1, NOD2, AEBP1, PAN3, KLKB1, HCN3, VPS18, DNM3, NPAS1, NSUN4, PNPLA1, GFI1, FAM13B, HOXB2, MAP7D3, EMSY, TLE2, ZNF358, GLIS2, SH3BP2, DYNC1LI2, TMEM184C, ZFC3H1, HOXC10, PLCB3, COMT, SYNGAP1, SIPA1L3, ATG12, SUMO3, OTUD1, CHD2, MLIP, CNKSR1, STRN4, PI4KA, AMOTL1, SORBS2, RFX1, DACT3, SCNN1D, HCN2, OBSCN, SERTAD4, MAPKBP1, SEC31B, NAF1, RAP1GAP2, AGGF1, REPS1, CASKIN1, PVRIG, IRAK2, EEF1B2, KISS1, ZNF609, BAIAP2L1, EPS8, ACLY, SYT5, DYNAP, TONSL, CCDC9, TJAP1, POLR2A, CBLB, CDK13, CASKIN2, VXN, KRT15, SALL3, HIF1A, POU4F2, STRN, NFYC, LDB3, CD22, PDE5A, TRIM24, PKD2, ARID5A, TMEM132D, WNK2, R3HDM2, CRACD, PRRC2B, DOC2B, ZC3H18, MAPK15, GPX3, THBD, PKN1, NFATC4, MSL3, ANK3, ZZEF1, DTX3L, HAP1, SYMPK, FLRT3, PCYT1A, ARHGAP33, SNPH, MUC6, SPHKAP, FAM3D, ABHD17A, ZNF704, MRPL37, IER5L, SRRT, HHEX, ZXDB, PDZD2, CISH, ATXN7, CBX2, ZFR, GCGR, RBPJ, CSAD, NCAN, GLI4, COL11A1, RUNX2, TSKS, MFGE8, TMEM80, BCAS3, TCERG1, DENND2A, TNRC18, CNGB1, ADGB, TIRAP, NYNRIN, ARHGEF5, STRC, TRIOBP, TTLL10, FAM186B, NR2F2, SDS, ASH1L, ZNF469, DOCK1, BICC1, GPSM3, PLD4, SLAIN2, RC3H1, PPP1R37, HES6, WIZ, TMEM74, ZBTB48, SZT2, FRY, PCNX3, PITPNM3, PPP1R11, BCL11B, NCOA7, ARMC5, NYAP2, IRX3, EBF1, TAGAP, TOX3, SCNN1A, C10orf90, CACNB4, RARG, SUGP1, FBXO10, PPM1D, SERINC3, PABIR1, CHRD, KRTCAP3, E2F1, VASH1, FLCN, OPLAH, EP400, RNF223, TTC17, TMEM200C, SACS, NUP153, CENPV, KLF13, WASF2, PIK3C3, NCKAP5, UNK, CD200R1L, SLC12A5, PDHX, HCN4, CCDC15, TRIP12, FAM186A, RANGAP1, KIF19, MAN2A2, SYT11, DMTN, EBF3, KMT2A, MAGEL2, C6orf132, SYNRG, NUTM1, SLC11A1, ZNF385A, RIMBP2, PRR12, PLCE1, CAPRIN2, FLRT2, ARID3A, MAP4K4, ACYP2, DNM2, UBR5, COL4A4, MATN3, MYB, NR1D1, EDNRB, ARHGEF12, MAPK8IP3, SCMH1, FOXO4, EIF4G1, UNC13D, KLHL14, FBXO41, KLK11, CCSER1, GPR142, PDE4DIP, KIF13B, WHRN, RFLNA, KMT2D, CT45A6, HSF1, FHIP1B, AKR1B10, SGK2, ALKBH5, DENND4B, PKN3, SMTNL2, EGLN2, SEC31A, SP1, TSLIG3C, HIVEP1, ACD, CCNB2, MSANTD2, MOSPD3, BRPF1, TPI1, TMEM245, GIT1, P2RY2, NUDT19, GSE1, OAS2, SULT2B1, DUSP8, RABL6, FOLR3, INSM2, SPEN, NPIPB13, CEP170B, ZNF423, DYRK1B, COL1A2, SLC9A2, PDE3B, DUSP7, CCDC142, BAG4, MARK3, TAB1, PGCKA1, GAREM1, PITPNM2, PPP1R15A, IVNS1ABP, PCIF1, C20orf204, TMEM131, GATAD1, PLCD1, RUNDC1, SNAP91, CMTR1, ATXN2L, MGA, KIAA1217, RCSD1, SPRR3, C16orf46, SIDT1, HECA, SETDB1, NELFA, C10orf95, OBSL1, DCLK1, COL4A2, CRX, TCF7, SNCAIP, TSHZ1, PALB2, KMT2C, AXL, TULP1, TCF20, ZFAND2B, ARID2, ZNF362, BUB1B-PAK6, PLPP6, UBQLN2, ZNF580, TNFRSF10B, MAJIN, DCHS1, PAX8, ENKD1, ZBED3, NRIP1, PAF1, DMRTA1, CDRT15, ZNF217, TBC1D25, SEBOX, CIART, ZNF444, MESP1, SH3GL2, ATP13A2, PAPLN, CDR2, AGAP2, CUL4B, WNK1, RELL1, CCDC88C, VAX2, SACK1E, MEIS1, KCNH6, POPDC2, ZXDA, COL5A2, EPN1, FKBP15, IL4I1, RBM7, LMTK1, KIF3B, TOX4, KLF16, SCARA3, KIAA1328, MBNL2, EBF4, PRG4, GPATCH2L, RAI1, PHF1, ZBTB7B, IGHMBP2, MTMR4, CELF4, PLAGL1, SNAPC4, PCYT1B, PLXNB1, SNORC, PPP1R18, FOXD1, TMPRSS13, RELA, NWD1, PATJ, TMEM268, PRRC1, OTOP3, CAMKK2, CPEB4, PPRC1, ASAP1, L3MBTL3, CHFR, TPCN1, CNOT3, QSER1, DNAAF3, TICAM1, TENT4B, CCDC191, CACNA1H, HERC2, CIPC, CEACAM1, CACNA1G, TRAPPC12, PPM1H, NKX2-5, GIGYF1, KBTBD11, MICAL3, HUWE1, POU3F2, FBXO31, NBEAL2, TRNP1, ZNF414, SGK1, DLGAP4, LRP10, COL12A1, SNX15, ICE2, ABO, CP, AHRR, ZNF831, PRDM2, ABI1, CNTRL, EML3, FAM114A1, METTL16, GRM1, MAPK8IP2, NUP35, REM2, CCDC74A, LYL1, NHSL3, PLPPR3, MED15, UBL7, DHX37, USP21, TMEM44, PHF8, DBNDD2, RGS12, BCL7C, SERPINF1, DIP2C, INHBA, FBXL17, CIT, MARCO, ATF2, C1orf35, NUTM2F, NAV3, ANLN, NEDD4L, ARHGEF26, KIF13A, NT5C1B-RDH14, NUMB, MTSS2, WNT10B, MEOX1, DTX2, CX3CL1, ZNF219, RIMS2, RASA4B, SYNPO, TLE4, ZFP36, BAZ2A, EYA3, HELZ, C16orf96, ZFP92, MLXIPL, ACAN, ANKRD36, MUC17, UTF1, PRTG, MAP2, SSC5D, POU3F3, MUC3A, AMBRA1, HOXC4, MON1B, CNOT12, RECQL4, SH3PXD2A, TNKS, DERL3, THAP8, NR4A2, FAM174A, TSHZ2, PRDM1, ATF5, CCND3, IGF2BP2, PRR14, SIRT6, TMEM82, PPP2R3A, COL3A1, ZFHX4, LILRB5, HEG1, PTPRF, DCLK2, ZNF575, EFCAB8, RAMP2, CTSH, EIF3F, VPS9D1, SH3BP1, ASCL4, FOXC2, DNAH17, MTM1, YJU2B, TTC9B, BAHCC1, COL4A1, RABEPK, COL26A1, PAPPA2, LTBP4, EPB41L1, DCTN1, PPP4R4, PPP1R12A, LRFN3, SPHK2, HGH1, C3orf70, CELF1, TGFB1I1, ZNF687, MMP9, MTCL3, PHLDB2, BCORL1, RANBP10, MANEAL, NFATC1, GAS2L2, PACS1, CD300LF, TANC1, MUC12, DRC10, HECW1, SH2D3A, SACK1H, TCOF1, RAB36, CCDC97, ABI2, SETD2, CDC42EP1, IRAK1, SPINK5, SOX9, SI, ZMYND15, IER5, MEF2C, REXO1, ANKRD34C, ALK, PELP1, EVC, CLASP1, CTDSPL2, MRPL10, OR7C2, COL18A1, NKAPL, NFAT5, NR2E3, RCC2, VENTX, TERF2IP, MFRP, TOX, RAPGEF1, LRP1, DOP1B, PPP4R3A, SLC13A3, COL4A5, BRPF3, UCKL1, MYPOP, SETD1B, COL1A1, CDK5RAP2, NAV2, CARMIL1, PHLPP2, NTSR2, GLI2, LAMA3, SMTN, CORO7, NR2F1, ESPNL, JPH1, BAZ2B, LBR, SLC7A4, DEFB129, GLCCI1, ARID4B, BAG6, TTC28, ZNF467, SCRIB, HEPACAM, C4orf46, TCEA3, SDC3, CT45A7, DYNC1LI1, KDM6B, MICAL2, PLEKHO2, PPP1R14C, HCN1, CENPA, BCL9L, NCOR1, DNAJC6, TMCO4, PAGR1, ICE1, BPTF, G3BP2, NR4A1, DGKK, TNK2, MAST1, PHF20L1, ARID5B, ARL6IP4, MCM4, XKR7, KAT5, SHROOM3, PER1, SMPD4, ATAD2, VBP1, COL19A1, COP1, SGSH, HCLS1, CRYBB1, KRABD3, NPDC1, B3GNT8, MAML2, ARHGEF25, AKT1S1, ZMYM3, SORCS1, IL4R, CHAF1B, NACA, ADGRF3, POU2F1, SRRM3, KIZ, AAK1, TPRN, CPEB2, THPO, GRAMD1B, PPARGC1B, DOCK6, TNS1, VIPR2, CTTNBP2, GABBR2, ZCCHC2, TULP4, SYNE1, ABCA2, P4HA3, SCUBE1, MED13L, ENAH, PER3, DGCR6L, DNM1, BCL11A, ZNF747, GPR108, AHCTF1, CALCOCO1, ZNF541, NEUROG3, FNDC1, TLNRD1, SRPK3, HRH3, MUC13, FHOD3, CEP192, SPOCD1, COL6A3, ALPK3, PRRC2A, G3BP1, DIDO1, FEZF2, SCARF2, SLC2A4RG, AFAP1L2, ACOX2, PDGFD, RETREG1, USF3, DMPK, PTBP2, FIGNL2, BRD4, TMEM132A, MXRA5, NR2C2, RTL8C, KIF11, SERF2, CDT1, PHLPP1, LAMA2, PRDM15, B3GALT4, NUP93, HMCN1, TTC14, NT5C1B, TAMM41, MAP3K10, BCL9, ANKRD17, TMEM278, MAST2, SCAF4, EPOP, CTBP1, KMT2B, SLC6A9, FOXO1, KLRG2, HMGA1, TPD52, PRR23D1, ATG9B, SPRR1A, ASPSCR1, DLG3, NEURL1, TNS3, TICRR, MUC5AC, FN1, KNDC1, AP2A1, PRDM11, CT45A5, BAHD1, TMEM121B, RNF17, TMEM181, SUPT6H, PGLYRP2, CAMTA2, HIVEP2, PLA1A, NOL8, ARHGAP28, PNPLA6, MAP3K21, CSF2RB, BRSK1, MUC5B, TEF, SMIM43, PDE4A, MATCAP1, TMEM119, GAPDHS, ZMYM1, MUC20, TNRC6A, HDAC7, RBBP6, GTF2A1, TNIK, KDM5C, KLF4, ELFN1, NOL4L, ANKHD1, MUC7, MCL1, CHD3, STARD9, SLC12A9, FOXH1, BRCC3, MRC2, ESPN, ZNF335, ZIC5, PCDH10, ARAP3, POU3F4, FAM227B, JPH3, TBX20, ARL13B, DZIP1L, TMEM132E, COL9A1, DMWD, SIX3, FAM110A, PRDM6, FGFBP3, TBX15, ADD2, ITPRID2, PIK3R5, GMEB2, NR4A3, ANKHD1-EIF4EBP3, SLC6A12, BSN, ZNF280D, MSI2, C20orf173, HEXIM2, MBNL3, CHD4, VIRMA, CT45A3, AQP5, NHS, TXNDC11, FBXO42, KLHL17, LEO1, SMG9, BICDL2, REV3L, IQCE, MCOLN1, CLCA4, PKD1, MECP2, RNF166, ACP7, MTERF4, MIB2, CRYBG2, ARHGAP35, UVSSA, NFATC3, COL22A1, NOTCH3, PARD3B, COBLL1, ARHGEF17, CITED1, RUNX3, C19orf47, SFPQ, WIPF3, BLTP1, GARIN5A, SPEG, CPEB3, EDN3, MYH14, BOC, ZNF764, TRMT1L, CIROZ, PHACTR3, CHTF18, ARRDC2, CD68, SOCS6, ZNF473, RAPGEF2, ZNF536, LSM14B, SASH1, ARAP1, NKX1-2, COL6A6, AGRN, PSRC1, EMID1, NAV1, KIF1C, PLEKHO1, NFATC2, CDON, SSTR1, NR3C1, CT45A1, U2SURP, INPPL1, NABP2, ZNF577, ANK2, PCDH18, SEMA3G, TGM1, ADAM29, CREBBP, GP1BA, LAMP1, PARVA, ADGRL1, COL13A1, AFF4, NALF1, MUC19, ARHGEF7, KLHL13, LRRC61, TET2, PDCD6IP, SMARCD1, C19orf73, SP7, IRF7, SPRED3, NCOR2, DENND5A, MICALL1, INPP5D, KLK7, RNF222, SYN1, ANKS6, EBF2, TMED3, DACH2, NUP58, PHKB, EXD3, SLITRK5, UBQLN3, DAAM2, ZNF579, PPP2R5B, KANSL3, SH3RF1, SORBS1, TANC2, CLEC11A, PPP1R12B, COL17A1, KLF10, HTT, EHBP1L1, MYT1, JPH2, DENND1C, APBB1IP, EFTUD2, TLE3, IRAG1, CREB3L2, SATB2, CEP295NL, RASA4, SYN2, FAM117B, FDXR, CRYBG3, TP53BP1, ZC3HC1, PPP2R5D, INHA, VSIG10L, NPTXR, TIMCC, ASXL1, MARVELD2, SETD1A, ZNF415, TSC22D4, ARHGEF15, RAB3IP, PRMT2IP, MUC22, PDE4D, PLTP, HMCN2, ZNF324B, EP300, HTR1A, FER1L6, NONO, MATK, MAST3, TSC1, SMARCA4, CLASRP, COL14A1, MRTFA, NBEA, GAS2, COL27A1, CASC3, MBL2, MAP3K11, ZFHX2, ATAT1, RUFY3, MEGF9, TNS4, GPR153, PODXL, LAMA4, DDX25, SOX3, BCAR1, SSH2, DPYSL2, ADAMTS19, TRIM33, RAB11FIP1, BICRA, BCL2L12, USP1, SOX30, TSHZ3, MARK4, FSD2, PDK1, TET3, ANKS1B, RYR1, KCNH3, TRDN, NUTM2G, DOT1L, EVL, SYN3, CCBE1, SOX5, DACH1, RERE, PTPN6, CUX2, MAP7D1, NCKAP5L, NMRK2, ARHGAP39, NCAM1, ALMS1, CNKSR2, HGFAC, N4BP1, AKNA, HSPG2, BRD3, C1orf53, IGFBP6, ANKRD13B, NTSR1, COL2A1, PERM1, ZFHX3, NCAPD3, GFPT2, WBP1, KRT8, TLK1, TBC1D17, MTSS1, UNG, KIF26B, WASL, ZNF233, ZFPL1, PACS2, MYO15B, MAFB, ANKLE1, PLEKHA6, RTN1, NSD1, HS3ST4, CDIP1, CAP2, PXK, GFY, RPRD2, PCBP2, DLX2, ADCY3, HEY2, MEGF10, INPP4A, HOXA1, ROBO3, FAM13C, IQSEC2, LMOD2, FARP2, GRIK4, TTN, PML, KIAA1755, TBC1D10B, PLEKHA7, SMARCA2, CAP1, USP34, ZYX, ELF1, STK32C, MIDN, PAXBP1, RLIM, TNFRSF8, PTPRG, PTPRZ1, LAMP2, EXOC3, FOXA2, CRACDL, MEF2D, KRTAP4-16, AMER3, PPP1R3D, CDK14, TGIF2LX, CACTIN, MLLT10, ANKRD12, FGD1, MBD6, TNFRSF21, RIT2, FIZ1, MED12, ADRM1, POM121L12, RPL37, ACR, SRC, C11orf42, TYRO3, BICD2, ORC1, CAMSAP3, CGNL1, SYNPO2L, TMUB1, MAST4, TPBG, POLA2, MED16, NFRKB, MYO15A, SDK2, DISP2, MAPT, MAP1S, VWCE, ZNF446, AGAP3, PTGER1, BCLAF1, DAB2IP, KIF21A, PCLO, PROP1, HECTD4, RIPOR1, DONSON, HOXB3, PATL1, TAB3, ZBTB4, SACK1D, SHANK1, RGL2, SMARCC2, MUC4, TOX2, CWC22, NYAP1, DLG5, TRIM46, PEX14, DTL, TMTC3, MN1, THRAP3, ADAM9, UBQLN4, PDLIM7, BCL3, TMEM201, PHF2, PROSER3, TEP1, TCP11L2, GTSE1, SOCS7, CASR, GATA6, DLST, PDS5B, MYO16, CCDC74B, SRCAP, CIC, CCNF, IGSF9B, KIAA0319, SPSB2, ATAD5, POLD3, SEZ6L2, COL16A1, DCP2, NIN, LYSMD2, MUC16, FCRLA, SYNGR3, CLEC16A, SRRM2, OR7C1, ATXN7L1, PRR4, IDUA, SPNS2, LCT, AP2A2, COL4A3, SNX11, ITPKA, KSR2, CELSR1, MSI1, RAPH1, RAB11FIP5, SETD5, PTPRN2, MEF2A, ASIC3, ADGRL3, TGFBRAP1, CABYR, CLIP3, CEP20, FBXL19, CEBPB, FARP1, LIG3, MED26, SRM, MUC2, EPC1, TNFRSF13B, VWA5B2, RSBN1L, C1orf159, RGL3, FMNL1, TLE1, SRRM1, UNC13B, SLX4IP, ZFPM1, NKX2-4, NUP214, ANKRD9, SH3PXD2B, ZKSCAN2, NKX6-1, DMRT2, SPAG9, GRIK5, USP31, ADIG, NIBAN1, PSORS1C2, PCDH19, PHF13, ARHGAP44, FBRS, KMT2E, XPO6, RBM33, TSC2, TARBP2, ANTXRL, ANO8, INAVA, BMP6, BHLHA9, TMPRSS9, ZSWIM8, NEIL2, SHANK3, AMHR2, PRRT4, LGALS8, OTOG, PPP1R26, RILP, POU2F2, PRR33, EML4, SLC36A1, PRX, WWTR1, COL11A2, MAP3K9, CROCC, PRP4K, MYLK, TMPO, IRS2, SLC10A4, PALLD, TMEM259, CGN, XIRP2, GTF3A, ACTG1, FANCD2OS, F8A1, SNX33, MON2, WDR54, PCGF2, SCAF1, TSC22D2, MARCKSL1, EIF4G3, TAF3, DACT2, FRYL, SNAI1, FOXS1, BTBD2, PRR36, PRR23D2, PHF20, AFDN, VRTN, SLC16A11, RAB44, RANBP2
